Source: Rummagene, which extracts columns of genes from supplementary tables. Genes are given as human symbols even where the study used another organism, and not in the table's order.

Genes (7): AR, CARS2, TELO2, LTB4R, NECTIN1, HFE, FTSJ1
Column: 41598_2020_80661_MOESM1_ESM.xlsx-S1-Unnamed_1
Caption: Three of them showed associations with more than one module. Figure 3 and Table **S1**  Supplementary Tables

Genes (15): PCSK9, SMCHD1, TMEM244, DOCK11, SHC2, ANXA9, CIDEA, LRRC39, GUCA1A, LTB4R2, GPR158, FNTB, PFKFB1, GPRIN2, MESD
Column: 41598_2020_80661_MOESM1_ESM.xlsx-S2-Impact_of_low-frequency_coding_variants_on_human_facial_shape
Caption: Three of them showed associations with more than one module. Figure 3 and Table **S1**  Supplementary Tables

Genes (8): AR, HFE, LTB4R, IFT140, TELO2, FTSJ1, CIDEB, NECTIN1
Column: 41598_2020_80661_MOESM1_ESM.xlsx-S4-Unnamed_20; 41598_2020_80661_MOESM1_ESM.xlsx-S4-Unnamed_22
Caption: Three of them showed associations with more than one module. Figure 3 and Table **S1**  Supplementary Tables

Paper: PMC7804299
